Source: Rummagene, which extracts columns of genes from supplementary tables. Genes are given as human symbols even where the study used another organism, and not in the table's order.

Genes (9): BCAN C3 CTSH FLRT3 ICAM5 PCYOX1 SFTPB TYMP UNC5D
Column: 12890_2025_Article_3751.nxml-Table_2-Plasma_protein

Paper: PMC12135537
